Paper: PMC7438091 (part 2 of 2)
Source: Rummagene, which extracts columns of genes from supplementary tables. Genes are given as human symbols even where the study used another organism, and not in the table's order.

Column: aba0647_Data_file_S1.xlsx-Sheet1-YTHDF2_RNA-seq_Differently_Expressed_Genes_in_WT_vs_YTHDF2_KO_THP-1_cells_in_response_to_HKST
Caption: aba0647_Data_file_S1.xlsx
Genes (2303): A4GALT, AADAT, ABCA3, ABCA6, ABCA7, ABCC1, ABHD12B, ABHD17B, ABHD17C, ABHD8, ABI2, ABI3, ABLIM3, ABT1, ABTB2, ACAA2, ACKR2, ACKR3, ACOT13, ACOX2, ACP3, ACP6, ACSF2, ACSL4, ACSM4, ACSM5, ACSS1, ACVR1C, ACVR2B, ADA2, ADAD2, ADAM19, ADAM22, ADAM23, ADAM32, ADAMTS15, ADAMTS18, ADAMTS9, ADCY1, ADCY6, ADD3, ADGRA2, ADGRE5, ADGRL3, ADORA2B, ADPRH, ADPRHL1, ADPRM, ADPRS, ADRA1B, ADRA2B, ADTRP, AFF3, AGAP1, AGAP3, AGBL2, AGPAT1, AGRN, AHCYL2, AHDC1, AIF1, AIF1L, AIP, AKAP12, AKR1B1, ALCAM, ALDH1A1, ALDH7A1, ALKBH2, ALOX12, ALOX5, ALPK3, ALX1, AMIGO2, AMIGO3, AMN, AMN1, AMOT, AMPD2, AMY1A, AMY1B, AMY1C, ANKFN1, ANKFY1, ANKLE1, ANKRD13B, ANKRD18B, ANKRD20A1, ANKRD33B, ANKRD35, ANKRD44, ANKRD45, ANKRD66, ANKRD9, ANKS6, ANO10, ANO6, ANO8, ANP32E, ANPEP, ANTXR1, ANXA2R, ANXA6, AOAH, AOC1, AP1S2, AP3B2, APBA1, APBA2, APBB1, APBB2, APH1B, APIP, APOBEC3G, APOL1, APOL2, APOL4, APOL6, AQP1, AQP9, ARAP3, AREG, ARFGEF3, ARHGAP21, ARHGAP22, ARHGAP23, ARHGAP24, ARHGAP30, ARHGAP31, ARHGAP44, ARHGAP45, ARHGAP5, ARHGEF10, ARHGEF10L, ARHGEF25, ARHGEF28, ARHGEF3, ARHGEF35, ARHGEF40, ARHGEF5, ARID2, ARID3B, ARL5B, ARMCX1, ARPIN, ARRB2, ARRDC1, ARRDC4, ARSG, ART3, ARTN, ASAH2B, ASB2, ASGR2, ASIC1, ASPH, ASTL, ATF3, ATG9B, ATP10B, ATP1A3, ATP2A1, ATP2B1, ATP2B3, ATP6V0E2, ATP6V1A, ATP8B1, ATP8B2, ATXN1, AVPR2, B3GALNT2, B3GNT7, B3GNT8, B4GALNT3, B4GALT4, B4GALT6, BACH2, BAIAP2L1, BASP1, BATF, BATF3, BCAM, BCAN, BCDIN3D, BCL11A, BCL2A1, BCL2L1, BCL2L14, BCL9L, BEGAIN, BEND4, BEND6, BEX1, BEX3, BEX4, BHLHE22, BHLHE41, BICC1, BICD1, BICDL1, BIN1, BIRC3, BLNK, BLOC1S5, BLTP3A, BLZF1, BMI1, BMP1, BMP6, BOK, BRD3OS, BRICD5, BRSK1, BRSK2, BTBD19, BTBD3, BTG1, BTG2, BTN2A1, BTN3A1, BTN3A2, BTN3A3, C10orf105, C11orf71, C12orf57, C12orf75, C14orf132, C19orf38, C1QL1, C1QL3, C1QTNF12, C1QTNF6, C1QTNF7, C1R, C1orf159, C1orf162, C1orf226, C1orf74, C2, C20orf96, C2CD5, C3, C3AR1, C3orf18, C3orf70, C3orf80, C4orf33, C5AR1, C5orf34, C5orf63, C6orf58, C6orf62, C8orf88, CA8, CAAP1, CAB39L, CABLES1, CACFD1, CACNA1A, CACNA1E, CACNA1I, CACNA2D4, CACNB3, CALCRL, CALHM2, CALN1, CALR, CAMK1D, CAMK2A, CAMK2B, CAMK2D, CAMK2N1, CAMKMT, CAMKV, CAMP, CAND2, CAPG, CAPN2, CAPRIN2, CAPS, CAPSL, CARD11, CARD6, CARD9, CARMIL3, CASKIN2, CASP4, CASP5, CASP7, CASS4, CASTOR1, CATSPER1, CATSPERE, CAV1, CAV2, CAVIN3, CAVIN4, CBS, CBX8, CCDC102A, CCDC106, CCDC120, CCDC125, CCDC127, CCDC136, CCDC159, CCDC17, CCDC171, CCDC181, CCDC188, CCDC69, CCDC71L, CCDC74A, CCDC88C, CCDC91, CCL1, CCL15, CCL2, CCL22, CCL24, CCL28, CCL8, CCM2L, CCN1, CCN2, CCNA1, CCNE2, CCNJ, CCR10, CCR2, CCR7, CD101, CD163, CD163L1, CD180, CD209, CD244, CD274, CD300A, CD300LB, CD300LF, CD34, CD36, CD37, CD38, CD40, CD44, CD48, CD5, CD53, CD58, CD69, CD74, CD79B, CD80, CD82, CD83, CD84, CD86, CD93, CDC42BPA, CDC42EP1, CDC42EP5, CDH2, CDH23, CDH24, CDHR1, CDK17, CDK5R1, CDKL5, CDKN1A, CDS1, CDYL, CDYL2, CECR2, CELSR1, CELSR2, CELSR3, CEMIP, CEMIP2, CEP70, CERK, CERS4, CFAP46, CFAP70, CFB, CFH, CFHR1, CFP, CGN, CHAD, CHCHD7, CHD5, CHDH, CHI3L1, CHIC1, CHMP5, CHPF, CHPT1, CHRNB1, CHST13, CHST14, CHST3, CHST6, CIITA, CILP2, CKAP4, CKB, CLCF1, CLDN1, CLDN18, CLDN22, CLDND2, CLEC1A, CLEC2D, CLEC4D, CLEC4F, CLEC4M, CLIC2, CLIC6, CLIP4, CLTCL1, CLU, CLUH, CLVS1, CMAS, CMBL, CMIP, CMPK2, CMYA5, CNGA1, CNKSR2, CNKSR3, CNN3, CNOT6L, CNRIP1, CNTF, CNTNAP1, CNTNAP3, CNTNAP3B, CNTNAP3C, COL12A1, COL15A1, COL18A1, COL1A1, COL24A1, COL3A1, COL4A5, COL5A2, COL5A3, COL6A2, COL8A1, COL8A2, COMMD3, COMMD3-BMI1, COPZ2, CORO1A, CORO2A, CORO2B, CORO6, COX10, COX11, CPEB1, CPEB4, CPLANE1, CPM, CPNE7, CPNE8, CPPED1, CR1, CRABP1, CRACD, CRACDL, CRACR2A, CREB3L4, CREG1, CRISPLD1, CRK, CRLF2, CRMP1, CROT, CRPPA, CRTAP, CRTC1, CRY1, CRYBB1, CRYBG1, CSAG2, CSF1, CSF2RA, CSF3, CSTA, CTAGE8, CTDSPL, CTNS, CTPS2, CTSB, CTSF, CTSH, CTSW, CTSZ, CTTN, CTTNBP2NL, CUEDC1, CX3CR1, CXCL13, CXCL2, CXCL3, CXCL6, CXCR4, CXCR5, CXXC5, CYB561A3, CYB5D1, CYBA, CYBRD1, CYP19A1, CYP26B1, CYP27A1, CYP2B6, CYP2S1, CYP2U1, CYP39A1, CYP7B1, CYTH4, DAB2IP, DACH1, DACT3, DAZ1, DAZ3, DBN1, DBNDD2, DBP, DCANP1, DCHS1, DCN, DDAH1, DDIT4L, DDX11, DDX60L, DECR1, DEFB1, DENND10, DENND11, DENND2D, DEPP1, DESI1, DIPK1A, DIRAS1, DISC1, DKK2, DLC1, DLEU7, DLG5, DLL3, DLX4, DMPK, DMRTA1, DMRTA2, DMTN, DNAAF1, DNAH14, DNAH7, DNAI3, DNAJB4, DNAJC18, DNAJC21, DNAJC22, DNAJC25, DNLZ, DNM1, DOCK10, DOCK2, DOCK5, DPEP1, DPF1, DPY19L2, DPYSL2, DRAM2, DRG2, DRP2, DSC2, DSG2, DTD1, DTNB, DTX3L, DUSP15, DUSP2, DUSP23, DUSP29, DUSP5, DYNLT1, DYNLT4, DYRK4, DZIP1, EBF1, EBF3, EBI3, ECE1, EDA, EDIL3, EFCAB11, EFNA5, EGFL7, EGFR, EGR2, EHBP1, EHD1, EHD2, EHMT2, ELANE, ELAVL2, ELAVL4, ELOA, ELOVL7, EMC6, EMILIN3, EMP2, EN2, ENAH, ENDOD1, ENO2, ENO4, ENPP4, ENTR1, EOMES, EPAS1, EPB41L5, EPG5, EPHB1, EPHB2, EPHB4, EPHX2, EPOR, ERAP2, ERCC6, ERG, ERP29, ERV3-1, ESAM, ESYT1, ETFBKMT, ETNK1, ETV4, EVA1C, EVC, EVI2A, EVI2B, EVX1, EXD2, EXD3, EXO5, EXOC3L4, EXOC6B, EXOSC9, F12, F13A1, F3, F5, FADS1, FAM111B, FAM124B, FAM131B, FAM135A, FAM151B, FAM153A, FAM161A, FAM163A, FAM186B, FAM234B, FAM241A, FAM78B, FAM86B1, FAM89A, FAM8A1, FAR2, FAS, FASTKD3, FBLIM1, FBLL1, FBLN5, FBXL17, FBXO10, FBXO17, FBXO25, FBXO27, FBXO39, FBXO43, FBXO6, FCAMR, FCAR, FCER1G, FCER2, FCGBP, FCGR1A, FCGR2A, FCGR2C, FCGRT, FCHO1, FCHO2, FCRL6, FDCSP, FEZ1, FGD4, FGF17, FGF2, FHAD1, FHL1, FHOD3, FIGN, FJX1, FKBP1B, FKBP4, FLG, FLNA, FLNB, FLOT2, FLRT1, FLT1, FLVCR2, FMN1, FMNL3, FNBP1, FNDC3B, FNDC4, FNDC8, FOLR2, FOXA1, FOXD1, FOXF1, FOXO1, FOXP2, FOXRED2, FPR1, FRK, FRMD7, FRRS1, FSCN1, FSD1, FSD1L, FSIP1, FST, FUT7, FUT8, FXR2, FYN, GAB2, GABARAPL1, GABBR1, GABBR2, GABRE, GABRG2, GABRQ, GALM, GALNT4, GALNT9, GALR2, GARRE1, GATA3, GBGT1, GBP2, GBP5, GCAT, GCKR, GCLM, GCNT2, GDPD1, GFOD1, GGT1, GGT7, GIMAP4, GIPC1, GIPR, GLDN, GLIS3, GMNN, GNAI1, GNAZ, GNB5, GNG11, GNG2, GNPDA1, GOLGA7B, GOLGA8S, GOLPH3, GOT1, GP1BA, GP9, GPC2, GPC3, GPC6, GPHN, GPNMB, GPR107, GPR132, GPR137B, GPR141, GPR157, GPR158, GPR160, GPR161, GPR17, GPR176, GPR18, GPR25, GPR37, GPR52, GPR65, GPR84, GPRASP2, GPRC5C, GPX3, GRAMD1A, GRAMD4, GRAP, GREB1, GRHL1, GRIA3, GRIK2, GRIP1, GRK3, GRK5, GSDMC, GSDME, GSN, GSPT2, GTF2B, GTF2E1, GTF2H2, GTF2IRD1, GTPBP3, GTPBP8, GUCY1A1, GUCY1A2, GUCY1B1, GULP1, GYG2, GYPC, H1-0, H2AB3, H2AC11, H2AC18, H2AC19, H2AC6, H2AC7, H2BC12, H2BC15, H2BC5, H3C10, H4C14, H4C15, H4C8, H4C9, HAAO, HACL1, HAL, HAPLN3, HAS2, HCN3, HCN4, HDAC11, HDAC4, HDAC9, HDGFL3, HDHD3, HDHD5, HDIP1, HEBP2, HECTD2, HECW1, HECW2, HEG1, HELB, HELZ2, HEMK1, HERC5, HERC6, HES1, HES4, HESX1, HEXB, HEY1, HEY2, HHIPL1, HINT3, HIP1R, HIVEP3, HK1, HK2, HK3, HLA-DQA1, HLA-DQB1, HLA-DRA, HLA-DRB5, HLA-E, HLA-F, HLCS, HLF, HMGB3, HMGCS1, HMX2, HMX3, HOMER2, HOXA10, HOXA11, HOXA13, HOXB7, HOXC11, HOXC9, HPD, HPN, HPS3, HPS5, HR, HRH2, HS3ST3A1, HS3ST3B1, HS3ST5, HSBP1L1, HSD11B1, HSFY2, HSPA2, HSPB7, HTR2B, HTR7, HTRA3, HYAL3, ICAM1, ICAM2, ICAM3, ICAM5, ID1, ID3, IDO1, IDO2, IDS, IFI44, IFIT1, IFIT1B, IFIT2, IFIT3, IFIT5, IFNB1, IFNGR2, IFNL1, IGF1R, IGF2BP1, IGFBP4, IGFBP7, IGSF1, IKZF1, IKZF2, IL10RA, IL12A, IL12B, IL12RB1, IL15RA, IL17RA, IL17RD, IL1A, IL1RN, IL23A, IL27, IL2RA, IL31RA, IL33, IL36B, IL3RA, IL6, IL7, IL7R, IMPA2, INA, INHA, INHBA, INHBB, INKA2, INPP4A, INPP5J, INPP5K, INSL6, INSM1, INTS3, IPCEF1, IPO8, IQCC, IQCN, IQGAP2, IRF1, IRF2BP2, IRF2BPL, IRF4, IRF5, IRF6, IRF7, IRS1, IRX6, ITGA1, ITGA5, ITGA6, ITGA7, ITGA9, ITGAV, ITGB2, ITGB5, ITGB7, ITGB8, ITPK1, ITPR1, ITPR2, ITPR3, ITPRID1, ITSN1, JADE2, JAG1, JAG2, JAK2, JCAD, JUN, KANTR, KCNAB2, KCNC4, KCNIP3, KCNJ2, KCNK1, KCNK10, KCNK13, KCNK2, KCNN2, KCNQ4, KCNS1, KCNS2, KCNS3, KCTD17, KDM1B, KDM6A, KDM6B, KIAA0408, KIAA0930, KIAA1217, KIAA1614, KIF13B, KIF1B, KIF21A, KIF26B, KIF3C, KIF5C, KIRREL3, KL, KLC3, KLF12, KLF14, KLF8, KLF9, KLHDC8B, KLHL21, KLHL42, KPNA1, KRABD2, KRAS, KREMEN1, KRT18, KRT8, KYNU, L3MBTL1, LAD1, LAIR1, LAIR2, LAMA3, LAMB2, LAMC1, LAMP3, LANCL3, LARGE1, LARP6, LAT, LAT2, LDAF1, LDLR, LEAP2, LFNG, LGMN, LHX2, LHX9, LIAT1, LILRA1, LILRA2, LILRA4, LIMS2, LIMS3, LIN54, LIN7A, LINGO3, LIPE, LMCD1, LMO2, LMO7, LMTK1, LMTK3, LPAR4, LPAR6, LPCAT1, LPCAT4, LPO, LRFN5, LRIG3, LRP1, LRP12, LRRC4, LRRC4B, LRRC8E, LRRK2, LRRN3, LST1, LTA4H, LTB, LTBP1, LUM, LY75, LYL1, LYNX1, LYPD6, LYRM4, LYSMD1, MACC1, MACROH2A2, MAGEA4, MAGED1, MAGEE1, MAGEF1, MAK, MAML2, MAN1C1, MANF, MAP1B, MAP1LC3A, MAP2K3, MAP3K14, MAP3K7CL, MAP3K8, MAP3K9, MAP4K1, MAPK10, MAPK11, MAPK3, MAPKAPK3, MAPT, MAS1, MASTL, MBD2, MBOAT1, MBOAT2, MBOAT7, MBP, MC1R, MCEMP1, MCOLN2, MCTP2, MDC1, MDFIC, MDGA1, MDM2, ME3, MED11, MED14, MED9, MEI1, MEIOC, MEIS3, MEP1A, MET, METTL1, MEX3A, MEX3C, MGAT4B, MICA, MICAL2, MICB, MIEF2, MIS12, MITF, MKX, MLXIPL, MMAA, MMD, MMP1, MMP14, MMP24OS, MMP8, MMP9, MNDA, MOB3A, MOB3C, MOCS1, MOK, MOV10, MPEG1, MPP2, MRAS, MRFAP1L1, MRM3, MRPL36, MRPS18B, MRPS30, MRPS35, MRTFB, MSANTD3, MSANTD3-TMEFF1, MSC, MSH5, MSI2, MSRB3, MST1, MT1G, MT1X, MT2A, MTA3, MTCL1, MTCL2, MTCL3, MTERF2, MTF2, MTFR1, MTHFD2L, MUC12, MUC13, MUC5AC, MVP, MX1, MX2, MYADM, MYBL1, MYBPH, MYCL, MYEF2, MYH14, MYH15, MYH7B, MYL9, MYO10, MYO1A, MYO1C, MYO1E, MYO5A, MYO7B, MYRF, N4BP1, N4BP2L1, NAALADL2, NADK2, NAIP, NATD1, NAV2, NBEA, NBN, NBPF4, NCAM1, NCAM2, NCAPD2, NCCRP1, NCF4, NCK2, NCOA7, NDNF, NDRG2, NDRG3, NDST1, NDUFAF6, NDUFB4, NEBL, NECAB1, NECAB2, NECTIN1, NEDD4L, NEGR1, NEK6, NEK7, NEK8, NES, NEU3, NEURL1B, NEURL3, NEUROG2, NEUROG3, NFAM1, NFE2, NFIA, NFIX, NFKB1, NFKB2, NFKBID, NFYC, NGFR, NHERF1, NHLRC1, NHS, NIBAN1, NIPAL2, NIPSNAP1, NIPSNAP3B, NKAPL, NKD2, NKG7, NKX2-2, NKX3-1, NLGN2, NLRP12, NLRP2, NMT2, NOD2, NOS3, NPDC1, NPHP1, NPIPA3, NPIPA5, NPM2, NPR3, NPTX2, NPTXR, NQO1, NQO2, NR1D1, NR1I2, NR4A1, NR4A2, NR6A1, NRCAM, NRDC, NRG1, NRIP1, NRP2, NRSN2, NT5C3B, NT5DC2, NT5M, NTN1, NTRK1, NUB1, NUCB2, NUDT10, NUDT11, NUDT17, NUDT6, NUF2, NUP153, NUP210, NXPE3, NXPH4, NYNRIN, OAS2, OASL, OCLN, OLFM2, OLR1, ONECUT2, OPRL1, OR2A1, OR2A42, OR52K1, OR56A1, ORAI1, ORAI2, ORC1, OSBPL1A, OSBPL5, OSCAR, OSGIN1, OSGIN2, OSMR, OTULINL, OTX1, OXER1, P2RX7, P2RY6, P2RY8, P3H2, P3H3, P3H4, P4HTM, PACS2, PADI2, PAFAH1B3, PANX2, PAPSS1, PAQR5, PAQR8, PARM1, PARP14, PARP3, PARP9, PARVB, PAX9, PBXIP1, PC, PCBP4, PCCA, PCDH10, PCDH11X, PCDH11Y, PCDH17, PCDH7, PCDH9, PCDHB5, PCDHB6, PCDHB9, PCDHGA1, PCDHGA10, PCDHGA11, PCDHGA12, PCDHGA2, PCDHGA3, PCDHGA4, PCDHGA5, PCDHGA6, PCDHGA7, PCDHGA8, PCDHGA9, PCDHGB1, PCDHGB2, PCDHGB3, PCDHGB4, PCDHGB5, PCDHGB6, PCDHGB7, PCDHGC3, PCDHGC4, PCDHGC5, PCGF2, PCGF5, PCMTD1, PCNX1, PCNX2, PCOLCE, PCYOX1L, PDCL3, PDE7A, PDE8B, PDGFB, PDHX, PDK2, PDK3, PDK4, PDLIM2, PDLIM5, PDPN, PDZD2, PDZD4, PECR, PELI3, PENK, PFKFB4, PFKM, PGA3, PGA4, PGA5, PGBD1, PGBD5, PGLYRP2, PGM1, PGM2L1, PGR, PHACTR2, PHACTR3, PHACTR4, PHAF1, PHETA1, PHF7, PHKA1, PHLDA3, PHLDB1, PI15, PI4KA, PIAS3, PIK3IP1, PIK3R3, PIK3R5, PIM2, PIMREG, PINLYP, PIP5K1A, PIP5K1B, PITPNA, PITPNC1, PITPNM3, PITX2, PKIB, PKP1, PKP4, PLA1A, PLAA, PLAC8, PLAGL1, PLAT, PLCB1, PLCD1, PLCD3, PLCL1, PLEKHA6, PLEKHF2, PLEKHN1, PLEKHO1, PLIN2, PLIN5, PLK3, PLP2, PLPP7, PLPPR2, PLSCR4, PLXNA4, PLXNB1, PLXNC1, PMAIP1, PML, PNKD, PNMA6A, PNPLA1, PNPLA3, POC1B-GALNT4, POGK, POLB, POMC, POMT1, PORCN, POU2F2, POU3F2, POU4F1, PPARG, PPFIA3, PPFIBP1, PPIC, PPIF, PPM1E, PPM1K, PPP1R13L, PPP1R17, PPP1R27, PPP1R3B, PPP1R3G, PPP2R3A, PPP3CC, PRAF2, PRAM1, PRAME, PRDM1, PRDM11, PRDM13, PRDM5, PRDM6, PRELID2, PREX1, PRG2, PRICKLE1, PRKAG3, PRKAR2B, PRKCH, PRKCZ, PRKD3, PRMT9, PROB1, PROCA1, PROCR, PROX2, PRP4K, PRPF40B, PRR16, PRR18, PRR19, PRR29, PRR5, PRR7, PRRG4, PRRX1, PRSS12, PRTN3, PRXL2B, PSD2, PSD3, PSMD5, PSPN, PSTPIP1, PSTPIP2, PTBP2, PTCHD4, PTCRA, PTGER1, PTGFRN, PTGIR, PTGS1, PTGS2, PTK7, PTPN1, PTPN14, PTPN18, PTPN3, PTPRG, PTPRJ, PTX3, PUS10, PUS3, PXDC1, PYGL, PYROXD2, RAB15, RAB20, RAB27A, RAB27B, RAB30, RAB31, RAB33A, RAB37, RAB3C, RAB3D, RAB44, RABGAP1L, RADX, RALGPS1, RANBP9, RAP2A, RAP2C, RAPGEF1, RASAL3, RASGEF1B, RASGRF1, RASGRP1, RASGRP2, RASGRP4, RASL10A, RASSF1, RASSF4, RASSF6, RASSF8, RASSF9, RBFOX2, RBM43, RBM47, RBM7, RBPMS, RCBTB2, RCN3, RDH11, RECQL, REEP5, REL, REM2, RENBP, REPIN1, REPS2, REST, REXO2, RFTN1, RGCC, RGL3, RGMA, RGS14, RGS16, RGS3, RGS5, RHCG, RHOG, RHPN1, RICTOR, RIGI, RILP, RIMKLA, RINL, RIOK1, RIPK1, RIPK2, RIPOR3, RNASE6, RNF11, RNF130, RNF152, RNF157, RNF182, RNF223, ROPN1L, ROR2, RORB, ROS1, RPA4, RPAP3, RPH3AL, RPL14, RPL32, RPS27, RPSA, RRAS2, RRH, RSPO1, RSPO2, RSPO3, RSRC2, RTKN2, RTL3, RTL5, RTL8B, RTL9, RTN1, RTP4, RTP5, RUNX1T1, RUNX3, RUSC1, RXFP1, S100A11, S1PR5, SALL4, SAMD14, SAMD9, SAMD9L, SAMSN1, SAP30, SAPCD1, SAPCD2, SARM1, SASH3, SATB1, SAXO6, SCAMP5, SCARA3, SCARB1, SCARF1, SCART1, SCD, SCD5, SCLY, SCML1, SCML2, SCN1B, SCN5A, SCO1, SCRN1, SCUBE1, SCUBE2, SDC3, SDC4, SECTM1, SELPLG, SEMA3A, SEMA3D, SEMA4C, SEMA4F, SEMA7A, SEMG1, SEMG2, SENP6, SERGEF, SERPINA1, SERPINB1, SERPINB6, SERPINB7, SERPINE1, SERPINE2, SERPINH1, SERPINI1, SESN3, SETD1B, SETDB2, SFMBT2, SFRP1, SFXN5, SGCB, SGIP1, SGK1, SGSH, SH2B2, SH2D3A, SH3BP2, SH3BP4, SH3BP5, SH3PXD2B, SHE, SHISA7, SHPK, SHROOM1, SIDT1, SIGIRR, SIGLEC10, SIGLEC11, SIGLEC12, SIGLEC14, SIGLEC16, SIGLEC5, SIGLEC6, SIK1, SIM2, SIRPB1, SIRPB2, SIRPD, SIX1, SIX2, SIX5, SKIDA1, SKIL, SKOR1, SKP2, SLAMF6, SLAMF7, SLAMF8, SLC10A4, SLC12A2, SLC12A7, SLC12A8, SLC12A9, SLC16A5, SLC16A7, SLC16A9, SLC1A1, SLC1A2, SLC22A15, SLC22A16, SLC22A17, SLC22A31, SLC24A5, SLC25A12, SLC25A23, SLC25A27, SLC25A37, SLC26A11, SLC26A7, SLC2A10, SLC2A11, SLC2A3, SLC2A8, SLC30A1, SLC35D4, SLC35F2, SLC37A1, SLC38A1, SLC38A12, SLC39A11, SLC40A1, SLC43A2, SLC45A1, SLC46A1, SLC47A1, SLC49A3, SLC4A11, SLC4A7, SLC4A8, SLC5A10, SLC6A11, SLC6A12, SLC7A2, SLC7A7, SLC8A1, SLC9A9, SLC9C2, SLFN5, SLFNL1, SLITRK5, SMAD1, SMARCA2, SMARCD3, SMCR8, SMIM13, SMIM22, SMIM29, SMIM5, SMO, SMPDL3A, SMS, SMTNL1, SMYD4, SNAP25, SNAP91, SNRNP48, SNX19, SNX7, SOBP, SOCS1, SOCS2, SOCS3, SOD2, SORBS1, SORD, SORL1, SOWAHC, SOX13, SOX5, SP100, SP140L, SP9, SPATA13, SPATA18, SPATA24, SPATA32, SPATC1, SPATC1L, SPEF2, SPHK1, SPHK2, SPINT1, SPINT2, SPNS3, SPOCK1, SPON1, SPRED1, SPRED2, SPRY3, SPTBN5, SRC, SRGN, SRXN1, SSBP2, SSH2, ST3GAL4, ST3GAL6, ST6GALNAC4, ST7, ST8SIA5, STAB1, STAC, STAR, STARD13, STARD4, STARD8, STARD9, STAT5A, STC2, STEAP1B, STEAP3, STK26, STK39, STMN3, STON2, STOX2, STRA6, STRC, STUM, STX10, STX17, STXBP4, SUCLG2, SUCNR1, SUOX, SVEP1, SVIL, SYCP2, SYDE1, SYK, SYN2, SYNE1, SYNGR1, SYNGR3, SYNPO, SYNPO2, SYP, SYPL1, SYT11, SYT15, SYT3, SYTL1, SYTL3, TAB2, TAC3, TADA3, TAF9B, TAMALIN, TAS2R10, TBC1D1, TBC1D10A, TBC1D13, TBC1D5, TBCB, TBCEL, TBKBP1, TBL1Y, TBX15, TCEA2, TCEAL4, TCEAL9, TCF23, TCF7, TCF7L2, TDP2, TDRD10, TDRKH, TEAD2, TEAD4, TEF, TENM3, TENT4A, TENT5A, TESPA1, TEX264, TEX28, TEX30, TEX51, TFAP2A, TFEC, TFPI, TFPI2, TFR2, TGFB1I1, TGFB2, TGFBR1, TGIF1, THAP10, THBD, THBS1, THBS2, THBS4, THNSL2, THRA, THSD7A, THYN1, TIFAB, TIGD3, TIGD7, TIMMDC1, TIMP2, TIPARP, TIPE3, TKFC, TKTL1, TLCD3A, TLE1, TLE4, TLE6, TLR1, TLR3, TLX3, TM4SF19, TM7SF3, TMC8, TMEFF1, TMEM11, TMEM116, TMEM121B, TMEM123, TMEM132B, TMEM138, TMEM145, TMEM150B, TMEM150C, TMEM169, TMEM198, TMEM205, TMEM217, TMEM231, TMEM234, TMEM243, TMEM255A, TMEM37, TMEM38A, TMEM51, TMEM52B, TMEM54, TMEM63C, TMEM64, TMEM87B, TMEM88, TMPRSS13, TMPRSS6, TMTC1, TMTC3, TMTC4, TNC, TNFAIP2, TNFRSF10D, TNFRSF11A, TNFRSF12A, TNFRSF13C, TNFRSF18, TNFRSF4, TNFRSF9, TNFSF10, TNFSF11, TNFSF14, TNFSF15, TNIK, TNIP3, TNN, TNNT1, TNNT2, TNS1, TOP3A, TOR1AIP2, TOR1B, TOX2, TP53INP1, TP53INP2, TPCN1, TPD52, TPK1, TPM1, TPM2, TPMT, TPPP, TPST1, TRAF1, TRAF3IP3, TRAFD1, TRAPPC2B, TREH, TREML2, TRERF1, TRIB3, TRIM16, TRIM21, TRIM22, TRIM26, TRIM32, TRIM34, TRIM39, TRIM5, TRIM6-TRIM34, TRIM69, TRIM72, TRIM9, TRIO, TRMT10C, TRNP1, TRO, TRPC1, TRPM2, TSEN54, TSHZ3, TSNARE1, TSPAN15, TSPAN2, TSPAN3, TTBK1, TTC33, TTC39A, TTC7A, TTC7B, TTC9, TTLL4, TTN, TTYH2, TUBA1A, TUBA4A, TUBAL3, TUBB2A, TUBB2B, TUBB4A, TUBE1, TVP23B, TVP23C, TXNRD1, UAP1L1, UBASH3A, UBE2C, UGCG, UGT3A2, UGT8, UNC13D, UNC5B, UQCC4, UQCC5, USP15, USP18, USP27X, UST, VAT1, VAT1L, VCAM1, VEGFC, VEPH1, VGLL2, VIPR1, VIT, VSIG10, VSIG10L, VSIG8, WASF1, WASF2, WDR31, WDR35, WDR54, WDR6, WDR86, WIPI1, WNT10B, WNT3, WNT6, WNT7B, WWC1, WWC2, WWTR1, XAF1, XRN1, XYLT1, YAP1, YARS2, YDJC, ZAR1, ZBTB10, ZBTB12, ZBTB17, ZBTB18, ZBTB32, ZBTB35, ZBTB41, ZBTB7C, ZC3H12B, ZC3HAV1L, ZC4H2, ZCCHC18, ZCWPW1, ZDBF2, ZDHHC11, ZDHHC14, ZDHHC18, ZDHHC3, ZDHHC8, ZER1, ZFP3, ZFYVE28, ZHX2, ZKSCAN3, ZKSCAN4, ZKSCAN7, ZKSCAN8, ZMAT1, ZMYM3, ZMYND10, ZNF117, ZNF136, ZNF18, ZNF189, ZNF20, ZNF205, ZNF232, ZNF256, ZNF28, ZNF280A, ZNF287, ZNF30, ZNF300, ZNF302, ZNF304, ZNF318, ZNF320, ZNF33B, ZNF347, ZNF350, ZNF358, ZNF366, ZNF37A, ZNF385D, ZNF418, ZNF426, ZNF43, ZNF432, ZNF433, ZNF439, ZNF461, ZNF462, ZNF468, ZNF506, ZNF518B, ZNF521, ZNF525, ZNF528, ZNF536, ZNF544, ZNF547, ZNF562, ZNF572, ZNF589, ZNF600, ZNF606, ZNF610, ZNF614, ZNF616, ZNF618, ZNF622, ZNF624, ZNF649, ZNF652, ZNF66, ZNF675, ZNF684, ZNF688, ZNF695, ZNF701, ZNF703, ZNF704, ZNF709, ZNF710, ZNF726, ZNF730, ZNF732, ZNF75A, ZNF761, ZNF765, ZNF772, ZNF785, ZNF808, ZNF813, ZNF827, ZNF841, ZNF852, ZNF862, ZNF93, ZNF98, ZNRF2, ZSCAN26, ZSCAN31
